Paper: PMC8261504 (part 108 of 183)
Source: Rummagene, which extracts columns of genes from supplementary tables. Genes are given as human symbols even where the study used another organism, and not in the table's order.

Column: ADVS-8-2101458-s006.xlsx-S_Table_8_1_TCGA-Unnamed_76
Caption: Supporting Table 8.1  Click here for additional data file
Genes (1522): ABCB4, ABCC10, ABCC2, ABCC3, ABCD3, ABCF2, ACADM, ACAP1, ACBD4, ACER3, ACO1, ACOT7, ACP5, ACSL4, ACTA1, ACTN4, ACVR1B, ACYP1, ADA, ADAM11, ADAM28, ADAP2, ADCY1, ADCY2, ADCY5, ADCY8, ADCY9, ADGRE2, ADRB1, ADSL, AGPS, AHCTF1, AHCY, AHNAK, AHNAK2, AHSG, AIMP2, AIRE, AK7, AKAP1, AKAP12, AKR1A1, AKR1C3, AKT2, ALAS1, ALCAM, ALDH1A1, ALDH3A1, ALDH3B2, AMACR, AMN, ANKRD33, ANKRD55, ANLN, ANP32B, ANPEP, ANTXR2, ANXA2, ANXA3, ANXA5, AOPEP, AP1S2, APAF1, APCS, APEH, APLN, APOC3, APOE, AQP6, AQP9, AR, ARAF, ARAP2, ARCN1, AREG, ARG2, ARHGAP26, ARHGDIA, ARHGEF25, ARHGEF40, ARID3B, ARID5B, ARIH1, ARLN, ARSG, ASAP2, ASCL2, ASPM, ATF3, ATG14, ATG3, ATG9B, ATL3, ATM, ATP2A1, ATP2B2, ATP5MG, ATP6V1C1, ATP6V1G1, ATP8A1, AXIN1, AXIN2, AXL, B3GALT5, B3GALT6, B3GNT5, B3GNT8, BAD, BAIAP2L1, BAIAP3, BCL10, BCL2L1, BDKRB1, BEX4, BGN, BHLHE40, BHMT, BKGD, BLM, BORA, BRCA1, BRD8, BRD9, BRDT, BTG1, BTG2, BTK, BTNL9, BUB1, BUB1B, BZW2, C11orf96, C1QA, C1QB, C1QC, C1QL3, C1R, C2CD4B, C3AR1, C3orf80, C5orf24, C8orf33, CA10, CABIN1, CACNA1G, CACNA2D3, CACNB3, CADM1, CALD1, CALM3, CALML3, CAMK2A, CAMK2G, CAMSAP2, CAP1, CAPS, CARD11, CARS1, CASP3, CASP8, CASP8AP2, CAT, CAV1, CAVIN2, CBLB, CBX2, CBX3, CBX5, CBX6, CBX7, CCDC117, CCDC34, CCDC86, CCK, CCL17, CCL22, CCL23, CCL3, CCN2, CCNB1, CCNB2, CCND2, CCNE1, CCNG1, CCNG2, CCP110, CCR9, CD164, CD200R1, CD300LD, CD34, CD36, CD3G, CD44, CD55, CD5L, CD80, CD81, CD82, CD83, CD84, CD9, CDA, CDC16, CDC25B, CDC42, CDC42EP2, CDC45, CDCA8, CDCP1, CDH11, CDK1, CDK17, CDK2AP2, CDK5R1, CDK9, CDKL1, CDKN1A, CDKN2A, CDR2, CDT1, CEACAM6, CEBPB, CEBPG, CELA1, CEMIP, CENPF, CENPK, CEP290, CEP55, CEP57, CERS2, CFB, CFC1, CFHR1, CFP, CGRRF1, CHAC1, CHAF1B, CHDH, CHEK2, CHL1, CHST1, CHST11, CHST4, CHUK, CIDEC, CILK1, CKAP2L, CKAP5, CKB, CKS2, CLCA2, CLCN4, CLDN10, CLDN5, CLEC5A, CLIC1, CLIP2, CLK3, CLNS1A, CMTM6, CNNM2, CNP, CNTNAP4, COL14A1, COL15A1, COL8A1, COLEC10, COLEC12, COLGALT1, COQ10B, CORO1C, COTL1, COX6C, COX7C, COX8A, CP, CPD, CPE, CPEB4, CPS1, CR2, CRABP1, CREB3L3, CREM, CRISP1, CRK, CRLF1, CRY1, CRYL1, CRYZ, CS, CSE1L, CSPP1, CST1, CTDP1, CTNNB1, CTSB, CTSC, CTSF, CTSL, CTSO, CTSS, CTSZ, CUEDC2, CUX2, CWF19L1, CX3CL1, CXADR, CXCL12, CXCL16, CXCL2, CXCL3, CXCL6, CXCL8, CXCR4, CXCR6, CYP1B1, CYP2E1, CYP7B1, CYRIA, DAB2, DAG1, DAZAP2, DBI, DBT, DCC, DCX, DDB1, DDIT3, DDOST, DDX18, DDX60, DEFB110, DEK, DENND2A, DENND2B, DENR, DERA, DGKQ, DHPS, DHRS1, DHX15, DIAPH3, DKC1, DLK1, DLX1, DNAJB6, DNAJC22, DNAL1, DNALI1, DNMT3A, DNPEP, DPP6, DPY19L1, DPYS, DRAM1, DSN1, DSTN, DTNA, DTX3L, DUOXA2, DUSP10, DUSP2, DUSP5, DUSP6, DUSP7, DYNC1I2, DYRK2, E2F2, E2F3, E2F5, E2F8, EAF2, EBP, ECM1, EDN1, EEF1G, EFHD1, EFNA1, EFNB1, EFNB2, EFR3A, EGR2, EGR3, EHHADH, EHMT2, EI24, EID1, EIF2AK2, EIF2D, EIF2S1, EIF4A3, EIF4G1, EIF5B, ELK3, ELK4, ELOVL2, ELOVL4, ELOVL5, EMB, EMG1, EMP3, ENO3, ENOPH1, ENPP1, ENPP2, ENPP3, ENTPD3, ENTREP3, EPB41L3, EPHA1, EPHA2, EPS15L1, EREG, ERN1, ERRFI1, EVI2B, EXOC5, EXOSC9, EXT1, EYA2, F11, F11R, F13B, FAM107B, FAM114A2, FAM117A, FAM135A, FAM193A, FAN1, FAS, FBLN7, FBXL15, FBXL5, FBXO3, FBXO40, FBXO6, FBXW8, FCER2, FCGR2A, FCGRT, FCMR, FDFT1, FDXR, FEN1, FERMT1, FES, FEZF2, FFAR2, FGF2, FGF7, FGFR1, FGG, FGL2, FHL1, FIBIN, FIGNL1, FKBP1B, FLNC, FLOT2, FMNL1, FMNL2, FMR1NB, FOSL1, FOXA1, FOXA2, FOXB1, FOXF1, FOXN3, FOXO1, FOXO3, FRMD4B, FST, FSTL5, FURIN, FXYD1, FZD7, FZD8, G6PC1, GABRA1, GABRB2, GAL3ST4, GALNS, GAPDHS, GAS1, GAS7, GCK, GDAP1, GDE1, GDF15, GDI1, GDI2, GFRA1, GGA2, GGH, GGT1, GIMAP6, GINS2, GIPC1, GIT2, GJA1, GLDN, GLP2R, GLRX, GLS2, GLUL, GMFB, GMFG, GMPPA, GNAI1, GNAI2, GNAI3, GNAQ, GNAS, GNB1L, GNB2, GNB3, GNG11, GNG4, GNL3, GOLGA4, GPC1, GPIHBP1, GPM6A, GPR135, GPR87, GPRC5B, GPS1, GPT, GPX8, GRK3, GRM3, GRM5, GRSF1, GSAP, GSDMB, GSTM1, GSTM2, GSTP1, GTF2E1, GTF2I, GUCA2A, GUCY1A2, GUK1, GUSB, GYS1, GYS2, GZMB, H1-2, H2AC4, H2AZ2, H2BC17, H2BC21, H3C13, H3C3, H3C4, H3C7, H4C12, H4C5, HACL1, HADH, HAGH, HAPLN4, HARS1, HBA2, HBB, HBEGF, HDAC2, HDAC4, HDAC8, HDAC9, HDC, HELLS, HEXIM1, HEY1, HEY2, HIC1, HIF1A, HILPDA, HIPK1, HIPK2, HJV, HK2, HLA-A, HLA-C, HLA-DPB1, HLA-DQA2, HLA-DRB1, HLA-E, HLF, HMGB2, HMOX1, HNF1A, HNRNPA1, HNRNPA2B1, HNRNPA3, HNRNPD, HNRNPF, HNRNPU, HOXA2, HOXB2, HOXB9, HOXD9, HP, HRH2, HSD11B1, HSD17B4, HSP90AA1, HSP90AB1, HSPA12A, HSPA1B, HSPA8, HSPB1, IAH1, ID1, ID2, ID3, IER3, IFI30, IFI44, IFI44L, IFIT3, IFITM1, IFNA1, IFNA17, IFNA21, IFNG, IFNGR2, IFT122, IFT22, IFT25, IGF1R, IGF2, IGFBP3, IGFBP4, IGFBP6, IKBKG, IL17RB, IL17RD, IL1B, IL1RN, IL4, IL40, IL6, IMPA1, INAVA, ING1, INHBA, INPP1, INPP4B, INPPL1, INSRR, INVS, IQGAP1, IQGAP2, IRF7, ISG15, ITGA2, ITGA8, ITGB7, ITM2A, ITPR1, ITPR2, JAK1, JAK2, JAM2, JCHAIN, JMJD1C, JMJD8, JUN, KANK2, KAT2B, KCNC2, KCND2, KCNJ10, KCNJ16, KCNJ3, KCNMA1, KCNMB1, KCTD12, KCTD7, KDM5C, KHNYN, KIF1B, KIF5B, KIR2DS3, KLF1, KLHDC1, KLHL6, KNOP1, KNSTRN, KPNA2, KPNA6, KRT18, KRT26, KRTAP3-1, LACTB2, LAMA2, LAMP3, LAPTM4A, LAS1L, LBH, LBR, LCK, LDHA, LEF1, LEPR, LGALS1, LGALS3, LGALS3BP, LGMN, LGR6, LHFPL2, LHX6, LIG3, LILRB3, LITAF, LLGL1, LMNB1, LOC728392, LONRF2, LOX, LOXL1, LRCH2, LRFN1, LRIG1, LRP1, LRRC1, LRRC15, LRRC37A3, LSM14A, LSM14B, LSM3, LSM5, LST1, LUM, LUZP1, LYN, LYRM2, LYRM9, MAFF, MAGEC2, MAGI2, MAN1C1, MAN2B1, MAN2B2, MANEA, MAP1LC3A, MAP2K1, MAP2K2, MAP2K3, MAP2K5, MAP2K7, MAP3K2, MAP3K3, MAP3K7, MAP3K9, MAP7D1, MAPK13, MAPK14, MARCKSL1, MASTL, MAZ, MBOAT1, MBP, MBTPS1, MC4R, MCC, MCCC1, MCHR1, MCM3, MCM4, MCM5, MCM7, MCTP2, MDFIC, MDM2, MED11, MED22, MED23, MEF2A, MEGF9, MELK, MFN2, MGAT4B, MIDEAS, MIF, MINAR2, MINDY1, MIS12, MKI67, MLC1, MLLT3, MME, MMP1, MMP12, MMP2, MMP24, MMP3, MMS19, MNT, MPZL2, MRAP2, MRC1, MRPL34, MRPS21, MRTO4, MSH6, MSI1, MSLN, MSN, MT1HL1, MTAP, MTFP1, MTHFD1, MTM1, MTR, MTRR, MUC2, MXD1, MYBL1, MYC, MYCT1, MYEF2, MYH10, MYH3, MYNN, MYO1B, MYO1G, MYO5C, MYO7A, MYOF, NAA10, NAA50, NACA, NACC2, NAGPA, NALF1, NANS, NAP1L1, NAP1L2, NAP1L3, NAT1, NAT10, NBN, NCBP1, NDRG2, NDRG4, NDUFA2, NDUFB1, NDUFS5, NDUFS6, NDUFS7, NDUFS8, NDUFV3, NEFH, NEFL, NEFM, NELFA, NES, NETO1, NFAM1, NFIA, NFIB, NFIL3, NFIX, NFKB1, NFKB2, NFKBIA, NGEF, NGF, NHERF2, NID1, NKG7, NLGN4X, NMD3, NNMT, NNT, NOCT, NOS3, NOTCH2, NOX5, NPNT, NPTX2, NPY2R, NQO2, NRIP2, NRP2, NRXN1, NTAN1, NUB1, NUDT11, NUDT15, NUDT21, NUP210, NUP98, OAS1, OAS2, OASL, OAZ1, OCSTAMP, OGFR, OGG1, OIP5, OLFM1, OLFML3, OMA1, OPN1SW, OR52D1, OR52M1, OR5P2, OR6B3, OR7A10, ORC4, OSBP2, OSBPL8, P2RY11, PAK1IP1, PAPPA, PARN, PARP9, PAWR, PAX5, PBX1, PBXIP1, PCDH17, PCGF5, PCK1, PCMTD1, PCNA, PDAP1, PDCD4, PDCD6, PDE1A, PDE5A, PDGFB, PDGFRA, PDHX, PDK3, PDLIM1, PDPK1, PDZD2, PELI1, PER2, PEX10, PFDN2, PFKP, PFN2, PGAP1, PGM1, PGM3, PGRMC2, PHACTR4, PHB1, PHETA1, PHF23, PHKB, PHLDA1, PHLDB2, PHOSPHO1, PHOX2B, PHYH, PIAS3, PIGA, PIK3C3, PIK3CA, PIK3CB, PIK3IP1, PIK3R1, PIK3R2, PIK3R3, PIK3R5, PIM1, PIN1, PIP5K1B, PITX1, PIWIL1, PKMYT1, PLA2G4A, PLA2G5, PLAAT3, PLAAT4, PLAC8, PLAT, PLCB1, PLCL2, PLEKHA2, PLEKHA4, PLEKHB2, PLET1, PLGRKT, PLIN2, PLIN3, PLP1, PLP2, PLPP2, PLSCR1, PLSCR2, PLSCR4, PLVAP, PMP22, PNISR, PNPLA4, PODXL, POLD4, POLE2, POLR2B, POLR2C, POLR2F, POLR2K, POLR3G, PON1, POU2F2, PPA1, PPAN, PPARG, PPFIA1, PPIG, PPP1R3C, PPP2CB, PPP2R2B, PPP2R5C, PPP3CB, PPT2, PRC1, PRDX2, PRDX3, PRKAA2, PRKACA, PRKACB, PRKACG, PRKAR1B, PRKAR2B, PRKCA, PRKCG, PRKCQ, PRKG2, PRKN, PRKRA, PRKX, PRMT1, PROCR, PRODH, PRPF39, PRPS1, PRPSAP1, PRR11, PRSS16, PSAP, PSEN1, PSMA4, PSMB6, PSMB8, PSMC1, PSMC4, PSMC6, PSMD10, PSMD11, PSMD13, PSMD3, PSMD5, PSMD6, PSMD7, PSMD9, PSME3, PTGER2, PTGER3, PTGIS, PTGS1, PTK2, PTPMT1, PTPN1, PTPN2, PTPRC, PTPRD, PTPRK, PTTG1, PTX3, PXK, PXMP2, PYGL, PYROXD1, QPRT, RAB11A, RAB11FIP3, RAB14, RAB25, RAB31, RAB3GAP2, RAB5A, RAB7B, RABEPK, RABIF, RACK1, RAD1, RAD21, RAD50, RAD54L, RALA, RALGDS, RALY, RAMP1, RANBP1, RANBP2, RARRES1, RASA3, RASSF4, RASSF6, RAX, RB1, RBIS, RBL1, RBP1, RBX1, RCAN2, RCC2, RDH12, RDH5, REEP1, REEP5, REPS2, RFC4, RFC5, RFLNB, RGL1, RGS16, RHBDF1, RHOB, RHOC, RHOT1, RHOU, RIC1, RIMKLB, RIPK2, RIPOR2, RIPPLY3, RLN1, RNASE4, RNF11, RNF113A, RNF181, RNFT1, RNH1, ROR2, RPA3, RPGRIP1, RPL10A, RPL12, RPL15, RPL18A, RPL24, RPL29, RPL32, RPL34, RPL36A, RPL3L, RPL4, RPL7A, RPN2, RPP38, RPS27A, RPS4Y1, RPS6KA3, RPS6KB1, RPUSD2, RRAGB, RRAS, RRM2, RTL8C, RTP4, RUFY1, RUNDC3B, RUVBL1, RYBP, S100A12, S100A4, S100A7, S1PR1, S1PR3, SACM1L, SALL1, SAMD9L, SAR1A, SASH1, SAT1, SC5D, SCD, SCG3, SCG5, SCN1B, SCN3B, SCNN1A, SCPEP1, SDC4, SDCCAG8, SDHAF3, SDR42E1, SEC61A1, SELE, SELENBP1, SELENOM, SELENOT, SEMA3F, SEMA6C, SERINC2, SERPINA3, SERPINB5, SERPIND1, SERPINE1, SF3B3, SFN, SFRP1, SFXN5, SGSM3, SH2B3, SH3YL1, SHB, SHCBP1, SHH, SIKE1, SIRT7, SKP1, SLBP, SLC11A1, SLC13A2, SLC14A1, SLC16A3, SLC19A1, SLC1A3, SLC1A5, SLC24A3, SLC25A28, SLC25A34, SLC25A37, SLC25A5, SLC25A6, SLC26A2, SLC27A3, SLC2A12, SLC2A3, SLC30A3, SLC35A1, SLC37A1, SLC38A2, SLC39A14, SLC3A1, SLC41A1, SLC4A2, SLC68A1, SLC6A12, SLC6A14, SLC6A9, SLC7A1, SLC7A10, SLC7A2, SLC7A5, SLC7A8, SLC8A3, SLC9A1, SLC9A6, SLC9D1, SLCO2A1, SLCO3A1, SLIT3, SMAD6, SMARCA1, SMARCA5, SMARCE1, SMC1A, SMC2, SMC4, SNAI3, SNAPC3, SND1, SNN, SNRNP70, SNRPE, SNRPF, SNTB2, SNU13, SNX17, SNX24, SNX6, SOCS1, SOD2, SORBS1, SOX1, SOX11, SOX17, SOX4, SP4, SPARC, SPATA18, SPATA2L, SPATS2L, SPCS2, SPP1, SPRED2, SPRR3, SPTAN1, SPTBN1, SPTLC3, SPTSSA, SREBF2, SRI, SRPRA, SRSF4, SRSF5, SSBP1, SST, SSTR1, ST14, ST18, ST3GAL1, ST3GAL6, ST8SIA1, STAG1, STAR, STARD4, STAT5B, STATH, STC2, STK17A, STMN1, STX12, STXBP3, STXBP5L, SUB1, SUMF1, SUPT4H1, SYCE2, SYK, SYNGR1, SYNPO2L, SYTL4, TAB1, TACSTD2, TADA2B, TAF12, TAF1C, TAGLN, TAP1, TARBP1, TAX1BP3, TBC1D8B, TBXA2R, TCF4, TCF7, TCTN1, TECR, TENT4A, TEPSIN, TERB1, TFB2M, TFDP1, TFF1, TFF2, TFF3, TFRC, TGFA, TGFB1, TGFB3, TGFBR1, TGM2, THBS1, THOC1, THOC2, THSD7A, THUMPD2, TIA1, TIGAR, TIPARP, TJP2, TLE1, TLE2, TLE5, TLK1, TLR4, TM4SF4, TMEM131, TMEM141, TMEM158, TMEM259, TMEM266, TMEM267, TMEM63A, TMEM87A, TMOD4, TMPRSS4, TMSB4X, TNFAIP8, TNFRSF10B, TNFRSF19, TNFSF15, TNPO3, TOB1, TOMM20, TOPBP1, TP53BP2, TPCN1, TPM1, TPM3, TPP2, TPPP3, TRIB3, TRIM29, TRIM51, TRIM59, TRIM6, TRIO, TRIP13, TRMT1, TRMT61A, TRNP1, TRO, TRPM4, TRPV2, TRUB1, TSC2, TSC22D3, TSG101, TSPAN15, TSPYL1, TSSK2, TTK, TTN, TTPA, TTYH3, TUBA1B, TUBB, TUBB2A, TUBB4A, TUBB6, TUSC3, TWIST2, TYMS, UBA52, UBE2C, UBL3, UBXN7, UCK2, UGDH, UGP2, UGT1A8, UGT2A1, UGT2B15, UNC119, UNC5B, UNCX, UNG, UPF3B, UPP2, UQCC4, UQCRB, UQCRC1, USP10, USP17L2, USP18, VAMP2, VAMP5, VASH1, VAV3, VDAC2, VIM, VKORC1, VPS13C, VPS33B, VPS37C, VRK1, VTN, WDR1, WDR11, WDR45, WDR6, WIPF1, WNT4, WNT5A, WRN, WSB1, XBP1, XK, YBX1, YBX3, YES1, YIPF5, YTHDC1, YWHAE, YWHAG, ZBED2, ZCCHC24, ZCCHC8, ZDHHC8, ZEB2, ZER1, ZFP36L1, ZFPL1, ZFX, ZFYVE9, ZG16, ZMYM6, ZMYND11, ZMYND8, ZNF180, ZNF219, ZNF257, ZNF264, ZNF280D, ZNF287, ZNF335, ZNF395, ZNF423, ZNF44, ZNF445, ZNF521, ZNF564, ZNF582, ZNF583, ZNF799, ZNF92, ZWILCH

Column: ADVS-8-2101458-s006.xlsx-S_Table_8_1_TCGA-Unnamed_77
Caption: Supporting Table 8.1  Click here for additional data file
Genes (1477): AADAC, AASDHPPT, AASS, ABCC2, ABCC4, ABCD2, ABCG2, ABL1, ABLIM3, ACACA, ACAP3, ACD, ACOD1, ACSBG1, ACSF2, ACSS1, ACTA1, ACTG1, ACTG2, ACTN1, ACTN3, ACVR1B, ADAM10, ADAM23, ADAM8, ADAMTS2, ADAR, ADCY1, ADCY5, ADCY7, ADCY9, ADH7, ADIRF, ADISSP, ADM, ADNP, ADRB2, AEBP1, AGRN, AGTR1, AK2, AK4, AKAP1, AKR1E2, AKT3, ALAS1, ALB, ALDH1A2, ALDH1A3, ALDH2, ALDH4A1, ALDH5A1, ALDH7A1, ALDH8A1, ALDH9A1, ALDOA, ALG6, ALX3, AMOTL1, ANAPC1, ANGPT2, ANK3, ANKRA2, ANKRD29, ANKRD36B, ANKRD7, ANLN, ANP32B, ANXA1, ANXA9, AP2M1, AP3B1, APBA3, APOE, AQP11, ARAP2, ARC, ARFRP1, ARHGAP25, ARHGAP6, ARHGDIB, ARID3B, ARIH1, ARL6IP5, ARPC5L, ARSD, ARTN, ASB1, ASB3, ASCC3, ASF1A, ASMTL, ASPA, ATAD2, ATAT1, ATF3, ATG4D, ATL2, ATOSA, ATP2A2, ATP4A, ATP5MC1, ATP6V0A2, ATP6V0B, ATP6V0D1, ATP6V1D, ATP6V1E1, ATP8B4, ATR, ATRN, AUH, AURKA, AURKB, AVPI1, B2M, B3GAT3, BAD, BAG1, BAG3, BAHD1, BATF, BATF3, BAZ2B, BBS9, BCAM, BCAP29, BCAR3, BCAS1, BCL9, BECN1, BGN, BIRC2, BIRC6, BLOC1S4, BLOC1S6, BMAL1, BMP2, BMP2K, BMP4, BMPR2, BNIP3L, BORCS8, BRCA1, BRCA2, BSG, BTRC, BUB1, BUB1B, BZW2, C11orf24, C12orf57, C1QB, C1QBP, C1R, C1S, C1orf216, C1orf226, C1orf54, C2, C5, C5AR1, C7, CA3, CA8, CACNA1H, CACNG2, CACYBP, CALB1, CALD1, CALM3, CALML3, CALML5, CALU, CAMK1, CAMLG, CANT1, CAP1, CAPZA2, CASP8, CASP9, CAV1, CAVIN1, CBFB, CBLB, CBS, CBX3, CBX8, CCDC14, CCDC85C, CCL18, CCL4, CCL5, CCN2, CCNA2, CCNB1, CCNB2, CCNC, CCNE1, CCNE2, CCR2, CCT2, CD14, CD1E, CD200, CD24, CD247, CD2AP, CD38, CD58, CD68, CD79B, CD83, CD86, CDC14B, CDC20, CDC27, CDC42, CDC42BPA, CDC50B, CDCA8, CDH11, CDK3, CDK7, CDKN1C, CDKN2AIP, CDSN, CELF3, CENPE, CENPM, CEP41, CEP55, CEP63, CERS2, CES4A, CFAP410, CFAP44, CFB, CFC1B, CFD, CFH, CFI, CH25H, CHD3, CHD4, CHD8, CHEK1, CHI3L1, CHRDL1, CHST15, CIB1, CIP2A, CIPC, CLDN8, CLDND1, CLEC4D, CMAS, CNIH1, CNOT10, COA3, COBL, COL15A1, COL27A1, COL4A1, COL5A1, COL5A3, COL9A1, COLEC11, COMMD9, COPA, COPE, COQ8A, COX7A2, COX7C, CPE, CPXM1, CRCT1, CREB3L3, CREB3L4, CREM, CRIPTO, CRK, CRYAA, CSF1R, CSNK2A1, CSNK2B, CST11, CTBP2, CTNNA1, CTNND2, CTPS1, CTPS2, CTSK, CUL1, CUX1, CUX2, CX3CR1, CXCL1, CXCL11, CXCL12, CXCL3, CXCL8, CXorf38, CYB5B, CYBA, CYFIP2, CYGB, CYLD, CYP1A1, CYP1A2, CYP27B1, CYP2E1, CYP2S1, CYP3A43, CYTH4, DACH1, DAG1, DAP, DAP3, DARS1, DBI, DBN1, DBT, DCP2, DCPH1, DDB2, DDIT4, DDR1, DDX27, DDX60, DEFB1, DEFB112, DEFB4A, DENND1B, DEPDC1, DET1, DGKA, DHCR24, DKK1, DLC1, DLGAP5, DLK2, DLL1, DNA2, DNAJB1, DNAJC13, DNAJC7, DNASE2, DNM1, DNPH1, DOCK7, DPAGT1, DPYSL3, DRAP1, DRC8, DST, DTD2, DTNB, DUSP4, DUSP5, DYNLT1, E2F2, E2F5, EBPL, EDEM3, EEF1A2, EEF1B2, EEF2, EFEMP2, EFNA1, EFNB1, EFNB2, EGF, EGFL7, EGLN3, EIF2AK2, EIF4B, EIF4G2, EIF4G3, ELK1, EMP1, ENPP2, ENPP4, EPB41, EPB41L1, EPB41L4B, EPHX1, EPYC, ERBB4, ERLIN2, ESRRB, ETF1, ETS2, EVA1B, EVI2A, EWSR1, EXOSC10, EYA1, F13A1, F2RL1, FAABTP, FABP4, FADS1, FAH, FAM120AOS, FAM169A, FAM171A1, FAM50A, FAM53B, FAM91A1, FANCE, FAS, FASLG, FAT1, FAXDC2, FBN1, FBXO17, FBXO38, FCN2, FECH, FER, FEZ1, FFAR3, FGF10, FGF7, FGF9, FGFR3, FHDC1, FHIT, FHL1, FILIP1L, FIP1L1, FLNB, FLT3LG, FMO1, FN1, FNBP1L, FOS, FOSB, FOSL1, FPGS, FRY, FTL, FTSJ3, FUT9, FXYD1, FYN, G0S2, G6PC1, GAB2, GABBR2, GABRA2, GABRE, GADD45B, GALNT10, GALNT6, GAS7, GATAD2A, GBA1, GBE1, GBP2, GCH1, GCK, GCKR, GCM2, GFRA3, GGT1, GGT7, GHSR, GINS1, GINS2, GINS3, GJA3, GJB2, GLA, GLI3, GLIPR2, GLMP, GLOD4, GLS2, GLUD2, GM2A, GMFB, GNA15, GNAL, GNAQ, GNAS, GNAT1, GNB2, GNB3, GNB5, GNG11, GNG12, GNG5, GNPTAB, GON7, GPI, GPR135, GPR152, GPR153, GPR18, GPR183, GPR37, GPR68, GPR75, GPR83, GRB14, GRTP1, GSTA4, GSTK1, GSTM3, GSTO1, GSTZ1, GTF2B, GTF2H3, GTPBP1, GUCY1B1, GULP1, GYPA, H1-6, H2AC21, H2AC6, H2AX, H2AZ2, H2BC11, H2BC12, H2BC12L, H2BC21, H3C1, H3C3, H3C6, H4C1, H4C11, HACD2, HAUS6, HDAC1, HDAC5, HDGFL3, HEATR3, HES1, HFE, HGH1, HIC2, HIP1, HLA-DPA1, HLA-DQA1, HLA-DQB1, HLA-DRB4, HLX, HMCN1, HMGA2, HNRNPA0, HNRNPA2B1, HNRNPA3, HNRNPH1, HNRNPL, HOOK1, HOXB7, HOXC10, HOXC13, HPRT1, HRAS, HSF2, HSP90AA1, HSP90AB1, HSPA12A, HSPA1B, HSPA6, HSPA8, HSPB6, HSPD1, HTR2A, HTR4, HUNK, ICAM2, ID1, IDH1, IDI1, IER3, IFI16, IFI27, IFI30, IFIT3, IFNA17, IFNA21, IFNA5, IFNAR2, IFNB1, IFNGR2, IGF1R, IGF2, IGF2R, IGFL3, IKZF1, IL10, IL10RB, IL17RB, IL1R1, IL1R2, IL1RN, IL27RA, IL33R, IL36G, IL6, IL6ST, ILK, IMPA2, INA, INPP1, INPP5F, INSIG1, IP6K2, IPO5, IQSEC2, IRF1, IRF8, IRS1, IRX3, ITCH, ITGA11, ITGA2, ITGA3, ITGA4, ITGA5, ITGA6, ITIH2, ITM2B, ITM2C, JAK2, JCAD, JDP2, JMJD6, JOSD1, KAT6A, KCND2, KCND3, KCNJ11, KCNJ15, KCNJ16, KCNJ8, KCNK1, KCNMB4, KCTD13, KDM3A, KDR, KHK, KIAA0513, KIF11, KIF14, KIF1C, KIF20A, KIF2C, KIFC3, KL, KLC1, KLF2, KLHL20, KLHL36, KLHL5, KLK10, KLK11, KLK13, KLK7, KNL1, KNTC1, KPNA2, KRT1, KRT20, KYNU, L3HYPDH, LAMA2, LAMA4, LAMA5, LAMB3, LAMC1, LANCL3, LAPTM5, LAS1L, LAT2, LCN2, LDHA, LGALS3, LGALS8, LGALS9, LIF, LIG1, LIMD1, LIMS3, LIN28A, LLGL1, LMBRD1, LMNA, LMO2, LMO4, LMO7, LOC728392, LPAR1, LPCAT1, LPCAT3, LPGAT1, LPL, LRCH4, LRIG1, LRP4, LRR1, LRRC8C, LSM3, LUC7L3, LUM, LY6E, LYPD2, LYPD6, LYPLA1, LYPLA2, M6PR, MAD2L1, MAGEA10, MAGED2, MAGOH, MANF, MAOA, MAP1B, MAP2K2, MAP2K4, MAP2K6, MAP3K8, MAPK1, MAPK12, MAPK3, MAPK6, MAPK8, MAPKAPK3, MARCKS, MAVS, MBOAT7, MCCC2, MCM3, MCM4, MCM8, MCTS1, MDH1, MED1, MED10, MED13, MED17, MEF2C, MERTK, MET, MGLL, MGRN1, MGST1, MICAL2, MKKS, MKNK1, MKNK2, MLF2, MLH3, MLIP, MME, MMP14, MMP2, MMP3, MMP9, MORC4, MOS, MPDU1, MPZL1, MRPL10, MRPL18, MRPL32, MRPL42, MRPL49, MRPL50, MRPL52, MRPS12, MS4A4A, MSI1, MSN, MT1B, MT1G, MTF1, MTHFD2L, MTMR11, MTMR7, MTOR, MTX1, MUC20, MUSTN1, MX1, MX2, MXI1, MXRA7, MYB, MYC, MYCN, MYH10, MYH11, MYH2, MYH8, MYL9, MYRF, NAA60, NAGPA, NAP1L1, NAPA, NAPRT, NASP, NAV2, NAXE, NBL1, NBN, NCAM1, NCAPH2, NCBP1, NCCRP1, NCF2, NCOA3, NCOR1, NDNF, NDRG2, NDRG3, NDST1, NDUFA13, NDUFAF4, NDUFB2, NDUFS6, NECTIN4, NEFM, NEMF, NEO1, NET1, NEU1, NEUROD2, NFIB, NFKB1, NHLH2, NHSL2, NIBAN1, NIN, NKG7, NKX2-8, NLK, NLRC5, NME7, NNMT, NPDC1, NPFFR1, NPM1, NPM3, NQO1, NR1D1, NR2F2, NR4A1, NR4A2, NRAS, NRBP2, NRCAM, NRIP3, NTAQ1, NTSR2, NUAK1, NUP133, NUP62CL, NUP88, NUP93, NUPR1, NUSAP1, OAS2, OCEL1, OCLN, ODC1, OGA, OGT, OLR1, OPN3, OPRD1, OPTN, OR13C5, OR1Q1, OR52K2, OR5P3, ORM1, ORM2, OTULIN, P2RY6, P3H2, P4HA1, PAK1IP1, PAK2, PALLD, PAWR, PBK, PBX1, PBX4, PCCA, PCDH18, PCDHGA12, PCF11, PCGF3, PCGF5, PCGF6, PCLO, PDCD10, PDCD2, PDE10A, PDE1A, PDE1B, PDE3A, PDGFA, PDGFC, PDGFRA, PDGFRB, PDK1, PDK4, PDLIM1, PDLIM7, PDPN, PDZK1, PDZK1IP1, PEG10, PELI1, PENK, PEPD, PEX1, PEX12, PEX5, PFDN5, PFKFB1, PFKP, PFN2, PGR, PHF11, PHF3, PHGDH, PHIP, PHLDA1, PHLDA2, PHLDA3, PHLPP1, PHTF2, PHYH, PICK1, PIK3CA, PIK3CB, PIK3CG, PIK3IP1, PIK3R1, PIK3R2, PIK3R3, PIK3R5, PIM1, PKIA, PKM, PLAT, PLAU, PLCB1, PLCG1, PLEKHA4, PLEKHO1, PLK1, PLK2, PLOD3, PLPP2, PLPP3, PLPP5, PLS1, PLSCR1, PLXDC1, PLXNA3, PMAIP1, PMM1, PNP, PODXL, POLD1, POLD2, POLD4, POLQ, POLR2D, POLR2G, POLR2H, POR, PORCN, POU2F3, PPA1, PPFIA1, PPIC, PPIF, PPOX, PPP1CB, PPP1R14A, PPP1R16A, PPP1R3B, PPP1R3D, PPP2CA, PPP2R1A, PPP2R3A, PPP2R5D, PPP4R1, PPT1, PRDX2, PRKAB2, PRKACB, PRKACG, PRKAR1A, PRKAR2A, PRKCE, PRKCG, PRKCI, PRKDC, PRKRA, PRMT2IP, PRPF6, PRR5-ARHGAP8, PRSS23, PRUNE2, PSEN1, PSEN2, PSMA5, PSMB10, PSMB7, PSMB9, PSMC2, PSMC5, PSMD1, PSMD10, PSMD11, PSMD14, PSMD2, PSMD4, PSMD7, PSMD8, PSME1, PSME4, PSMF1, PTCRA, PTDSS1, PTEN, PTF1A, PTGR1, PTGS2, PTH1R, PTK2, PTMA, PTN, PTP4A1, PTP4A3, PTPN14, PTPN18, PTPN2, PTPN21, PTPN6, PTPRC, PTPRJ, PTPRN, PTPRN2, PXMP2, RAB11A, RAB11FIP2, RAB13, RAB3GAP1, RAB3GAP2, RACK1, RAD51AP1, RAET1G, RAF1, RALGPS2, RAP1A, RAPGEF5, RASA1, RASL11A, RBBP4, RBFOX1, RBM12, RBM3, RBM34, RBM39, RBM4, RBP4, RCAN1, RCC1, RET, REV3L, RFX1, RGMA, RGS1, RGS2, RGS4, RHBDF2, RHOA, RHOB, RIC3, RIF1, RIPK4, RIPOR2, RMDN1, RNASET2, RNF122, RNF181, RNF187, RNF2, RNF4, RNF44, RNF6, RNGTT, RNPS1, ROR2, RORA, RPE, RPF1, RPGRIP1L, RPL13, RPL15, RPL26, RPL3, RPL31, RPL34, RPL37A, RPL5, RPL7A, RPL8, RPLP0, RPS11, RPS15, RPS17, RPS21, RPS27A, RPS27L, RPS6KA6, RPS9, RTN4, RTRAF, RUBCN, RUNX2, RUNX3, RXYLT1, RYR3, S100A8, S100B, SARM1, SAT1, SAXO4, SBNO2, SBSPON, SCCPDH, SCFD2, SCG5, SCN2A, SDC1, SDHA, SEC23A, SEC23B, SEC61A1, SEC62, SEL1L3, SELL, SEMA3A, SEMA3C, SEMA4C, SEMA5A, SENP2, SERPINA6, SERPINB2, SERPINE1, SERPINH1, SESN1, SETBP1, SETMAR, SFPQ, SFRP1, SFTPD, SGCB, SGCE, SH3BP1, SH3RF1, SHISA5, SIGIRR, SIRPA, SIRT7, SKA1, SKI, SKIL, SLA, SLAMF8, SLC11A1, SLC12A5, SLC16A1, SLC1A4, SLC1A5, SLC1A6, SLC24A2, SLC25A37, SLC2A2, SLC2A3, SLC2A7, SLC30A1, SLC33A1, SLC39A13, SLC39A14, SLC39A6, SLC44A1, SLC4A1, SLC6A15, SLC7A1, SLC7A5, SLC9B2, SLCO2A1, SLCO3A1, SLFN12L, SLIT2, SMAD7, SMAD9, SMC2, SMPDL3B, SNAPC4, SNED1, SNRPA, SNTB1, SNX10, SNX18, SNX19, SOCS1, SOCS3, SOD1, SOHLH2, SORBS1, SORL1, SOS2, SP100, SP8, SPATA7, SPC24, SPDEF, SPDL1, SPG7, SPINK4, SPINK9, SPINT1, SPIRE1, SPRED2, SPSB3, SPTBN1, SPTBN4, SPTY2D1, SRGN, SRSF3, SRSF6, SRSF8, SSB, SSR1, SSTR1, ST3GAL5, ST6GALNAC1, STARD10, STAT1, STAT3, STC1, STEAP1, STIP1, STK33, STK38, STOML2, STT3A, SULT2A1, SULT2B1, SUPT5H, SURF1, SUSD5, SUSD6, SUZ12, SVEP1, SYBU, SYCP2, SYNDIG1, SYNPO2, SYT11, SYTL2, TAC1, TAF1, TAF15, TAF1D, TAF9B, TAL1, TAP1, TARDBP, TAX1BP3, TBC1D8, TBCB, TBXT, TCAF1, TCEA2, TCERG1, TCF12, TCF20, TCF25, TCIM, TCIRG1, TDG, TEC, TERF1, TF, TGFA, TGFB1, TGFB2, TGS1, THAP4, THBS1, THOC7, THRAP3, TIAM2, TIE1, TIMM17A, TIMMDC1, TIPIN, TK1, TLR3, TMCO4, TMED7, TMEM106A, TMEM135, TMEM176B, TMEM187, TMEM201, TMEM209, TMEM229B, TMEM230, TMEM45A, TMEM62, TMEM63A, TMEM67, TMEM68, TMIE, TMOD1, TMSB15A, TMTC1, TNC, TNFAIP1, TNFAIP2, TNFAIP3, TNFAIP6, TNFRSF10B, TNFRSF11B, TNFRSF9, TNFSF12, TNIP1, TNNC1, TNNC2, TNNT2, TOB1, TOGARAM1, TOLLIP, TOX, TP53, TP53AIP1, TPBG, TPM1, TPP1, TPX2, TRA, TRAF4, TRAF6, TRAM1, TRAPPC14, TRAPPC8, TREM1, TREX1, TRIM11, TRIM15, TRIM16, TRIM2, TRIM9, TRIP6, TRPM2, TRPS1, TSC22D3, TSFM, TSHZ1, TSLIG3A, TSN, TSPAN11, TSPAN12, TSPAN3, TSPO, TSPOAP1, TSPYL4, TTC39A, TTC39C, TTC9, TTK, TTLL3, TTN, TUBA1A, TUBB4B, TWF2, TYMS, UBA52, UBALD2, UBAP2, UBC, UBE2D1, UBE2J1, UBE2K, UBE2L3, UBE2NL, UBE2S, UBXN10, UCK2, UCP2, UGCG, UGP2, UGT2B4, UMPS, UNC5B, UPF3A, UPF3B, UQCRC1, USO1, USP18, USP36, USP9X, UTP23, VAMP8, VAPB, VARS2, VAV1, VAV3, VCAN, VDAC1, VEGFC, VIM, VPREB3, VPS37B, VPS54, VSNL1, VSTM2A, VTN, WASF1, WBP11, WDFY1, WDR59, WEE1, WNK4, WNT6, WT1, WWC1, XBP1, YARS1, YEATS2, YPEL2, YRDC, YWHAE, ZC3H7A, ZDHHC2, ZEB2, ZFP36L2, ZMAT1, ZMYM6, ZNF114, ZNF189, ZNF19, ZNF225, ZNF226, ZNF275, ZNF365, ZNF385A, ZNF395, ZNF433, ZNF501, ZNF503, ZNF512B, ZNF518A, ZNF518B, ZNF703, ZNF75D, ZNF76, ZNF808, ZNF91, ZNHIT2, ZWINT
